Gene lists read by software from the paper's tables and supplementary files (Rummagene). Names were converted to human gene symbols, whatever the organism studied; row order is not kept.

Genes (16): SET, BAK1, HOXB13, CD69, P2RY8, PLCB2, TMEM86A, ADAMTS9, GLI4, ELK3, SLAMF6, RASGRF2, GFI1, CCR1, RHCG, CBL
Column: 41598_2019_46981_MOESM2_ESM.xlsx-Sheet1-mRNA; 41598_2019_46981_MOESM2_ESM.xlsx-Sheet1-Unnamed_30
Caption: values in the range of 0.6 to 0.8 in the lncRNACancer database (Supplementary File **I**)  Supplementary File I

Paper: PMC6642142
